Source: Rummagene, which extracts columns of genes from supplementary tables. Genes are given as human symbols even where the study used another organism, and not in the table's order.

Genes (184): ABHD16A, ABLIM1, ACADM, ACE, AHCY, AKIRIN2, ALDOB, AMD1, ANO6, ARHGAP18, ARIH2, ARL6, ARMC1, ATF2, ATF3, ATG4C, ATM, ATP2A1, ATP2B4, ATXN7L1, AXL, BBS10, BBS4, BCL9, BCLAF1, BKGD, BLOC1S4, BOC, BPGM, BTBD8, BUD31, CDC40, CDC42BPA, CENPF, CEP20, CHCHD3, CHD2, CKB, COA6, COMMD6, CPEB4, CRTAM, CTH, CYBC1, DCAF11, DCAF6, DCT, DDIT4, DEDD, DIPK1A, DPY30, DRD3, DTNBP1, DYRK3, EEF1A1, EEPD1, EFCAB7, EIF4G3, EPB41, EPRS1, ETV4, F3, FHIP1B, FKBP10, FSD2, GADD45A, GBA1, GLUL, GMNN, GNG8, GPRC5A, GSK3A, GTPBP3, GUCY1A1, H2BC15, HCN3, HEBP1, HES7, HIP1, HIVEP3, HSD17B11, IL6ST, IREB2, KAZALD1, KDM2A, KIF13A, KIZ, KLHL26, L1CAM, LMO2, LRRIQ3, MAK, MAP4K1, MECP2, MFN2, MICB, MIER1, MRPL30, MTARC1, MTHFD2, NAGK, NDUFA5, NEK2, NMS, NOL7, NPAS4, NSUN4, NT5C3B, NUP85, PCDH9, PCLAF, PDGFB, PDIA4, PEX26, PGM2L1, PLAC8, PLCD1, PMVK, POLR2J2, POM121L2, PPAT, PPM1J, PPP1R8, PRR12, PSME4, PTCH2, PUM1, PYM1, RLN2, RNF44, RO60, RPL15, S100A2, S100PBP, SAPCD2, SEC24C, SELPLG, SEPHS2, SF3B5, SGK1, SH2D6, SHMT2, SKAP2, SLC2A5, SMARCA5, SNAP91, SNRNP40, SPAG4, SPAG9, SRGAP1, SRPRB, SRSF4, STC2, STK38, STK40, STON1, TANC1, TARS1, TBC1D15, TCF25, TEDDM1, THAP11, TLE4, TMCC2, TMED4, TMEM120B, TMEM134, TMEM54, TNFSF9, TNPO1, TNXB, TOMM40L, TPM3, TRIB1, TTLL1, TTLL6, TUFT1, UBR7, UNC13B, USP43, UTP25, WDR89, ZCCHC7, ZNF436
Column: 41467_2022_33859_MOESM5_ESM.xlsx-Sheet1-Unnamed_11
Caption: target gene expression by binding to a motif containing C/EBP-ATF Response Element (CARE) sequence (5′-TGATGXAAX-3′)**1**  Supplementary Data 1

Genes (182): ABHD16A, ABLIM1, ACADM, ACE, AHCY, AKIRIN2, ALDOB, AMD1, ANO6, ARHGAP18, ARIH2, ARL6, ARMC1, ATF2, ATF3, ATG4C, ATM, ATP2A1, ATP2B4, ATXN7L1, AXL, BBS10, BBS4, BCL9, BCLAF1, BKGD, BLOC1S4, BOC, BPGM, BTBD8, BUD31, CDC40, CDC42BPA, CENPF, CEP20, CHCHD3, CHD2, CKB, COA6, COMMD6, CPEB4, CRTAM, CTH, CYBC1, DCAF11, DCAF6, DCT, DDIT4, DEDD, DIPK1A, DPY30, DRD3, DTNBP1, DYRK3, EEF1A1, EEPD1, EFCAB7, EIF4G3, EPB41, EPRS1, ETV4, F3, FHIP1B, FKBP10, FSD2, GADD45A, GBA1, GLUL, GMNN, GNG8, GPRC5A, GSK3A, GTPBP3, GUCY1A1, H2BC15, H2BC7, HCN3, HEBP1, HES7, HIP1, HIVEP3, HSD17B11, IL6ST, IREB2, KAZALD1, KDM2A, KIF13A, KIZ, KLHL26, L1CAM, LMO2, LRRIQ3, MAK, MAP4K1, MECP2, MFN2, MICB, MIER1, MRPL30, MTARC1, MTHFD2, NAGK, NDUFA5, NEK2, NMS, NOL7, NPAS4, NSUN4, NT5C3B, NUP85, PCDH9, PCLAF, PDGFB, PEX26, PGM2L1, PLAC8, PLCD1, PMVK, POM121L2, PPAT, PPM1J, PPP1R8, PRR12, PSME4, PTCH2, PUM1, PYM1, RLN2, RNF44, RO60, RPL15, S100A2, S100PBP, SAPCD2, SEC24C, SELPLG, SEPHS2, SF3B5, SGK1, SH2D6, SHMT2, SKAP2, SLC2A5, SMARCA5, SNAP91, SNRNP40, SPAG4, SPAG9, SRGAP1, SRPRB, SRSF4, STC2, STK38, STK40, STON1, TANC1, TARS1, TBC1D15, TCF25, TEDDM1, THAP11, TLE4, TMCC2, TMED4, TMEM120B, TMEM134, TMEM54, TNFSF9, TNPO1, TNXB, TOMM40L, TPM3, TRIB1, TTLL1, TTLL6, TUFT1, UBR7, USP43, UTP25, WDR89, ZCCHC7, ZNF436
Column: 41467_2022_33859_MOESM5_ESM.xlsx-Sheet1-Unnamed_12
Caption: target gene expression by binding to a motif containing C/EBP-ATF Response Element (CARE) sequence (5′-TGATGXAAX-3′)**1**  Supplementary Data 1

Paper: PMC9573865
